Paper: PMC12399764
Gene lists read by software from the paper's tables and supplementary files (Rummagene). Names were converted to human gene symbols, whatever the organism studied; row order is not kept.

Column: 41392_2025_2395_MOESM1_ESM.docx-5-Gene
Genes (10): AXL, CDC45, GALK1, ITGA5, MCM3, MCM4, MCM5, MCM6, MCM7, SDC2

Column: 41392_2025_2395_MOESM1_ESM.docx-6-Gene
Genes (21): CCND1, CCNE1, CDC45, CDK2, CDK6, FGF2, GALK1, HIF1A, IL11, IL6, ITGA5, MCM3, MCM4, MCM5, MCM6, MCM7, MMP14, SDC2, TWIST1, VEGFA, VEGFC
